Source: Rummagene, which extracts columns of genes from supplementary tables. Genes are given as human symbols even where the study used another organism, and not in the table's order.

Genes (816): ABCA3, ABCA4, ABCC1, ABCC6, ABCD2, ABCE1, ABCG1, ABCG2, ABL1, ABLIM3, ABR, ACER2, ACSL1, ACSL6, ADAM2, ADAMDEC1, ADCY8, ADD1, ADIG, ADIPOR2, AFAP1, AFAP1L2, AGO3, AIG1, ALDH1A1, AMPH, ANAPC13, ANGPT4, ANKH, ANKRD10, ANKRD50, ANO10, ANPEP, ANXA3, AP1B1, AP2A2, APBA2, APOBEC2, APOF, APOH, ARFGAP3, ARFGEF2, ARHGAP12, ARHGAP24, ARHGEF28, ARID1A, ARMC1, ARPC1B, ARPP21, ARRDC5, ARSB, ASB1, ASB7, ASPM, ATF7IP2, ATG7, ATP1A1, ATP5MC3, ATP5MF, ATP6V0A2, ATP6V1G1, ATP8B1, ATXN7L1, AVPI1, B2M, B3GAT2, B3GNT6, BACE2, BASP1, BCAS1, BCKDHB, BCL11A, BCL2, BCL7B, BEX2, BEX4, BLNK, BMP4, BNIP1, BNIP2, BRAP, BRD3, BTC, BTF3L4, BTRC, BUD31, BZW1, C1D, C1QTNF3, CACNA1E, CACNA2D3, CACNG3, CALN1, CAMK2G, CAND1, CAPN2, CAPN7, CARD11, CASK, CAV3, CBLB, CBLN1, CBR3, CCDC122, CCDC172, CCDC9, CCDC90B, CCDC93, CCL2, CCNK, CCR1, CCRL2, CD74, CD83, CDC7, CDCA7L, CDH12, CDH13, CDH20, CDH8, CDKL4, CDKN2AIP, CEBPD, CELF2, CELF4, CENATAC, CENPC, CENPF, CES5A, CETN3, CFAP70, CHCHD3, CHD2, CHD8, CHGB, CHRM3, CHST10, CHST7, CIAO3, CLCN3, CLDN10, CLGN, CLIC5, CLIP1, CLMP, CLN5, CLRN3, CLSTN2, CNOT1, CNOT8, COA6, COG3, COL1A2, COL3A1, COPS8, COQ4, COQ7, COX15, CRABP1, CRBN, CREB1, CREB3L2, CRIM1, CRISPLD2, CRNN, CROT, CRYZL1, CSNK1G1, CSNK1G3, CTBP2, CTNNA2, CTNNBL1, CTSC, CTTNBP2NL, CTXN3, CUL1, CUL2, CWC15, CWC25, CYP19A1, CYP26A1, DAP, DAPK1, DAPL1, DBX2, DDX1, DDX23, DDX59, DELE1, DENND5B, DEUP1, DGCR6, DGKB, DGKE, DHRS9, DIAPH2, DMAC2, DMD, DMP1, DNAH9, DNAJC21, DNAJC5B, DOCK8, DPH6, DPP3, DPP4, DPP6, DPT, DRC7, DRC8, DRD2, DSTYK, DTWD1, DUSP6, DYNLRB2, EAF1, ECI2, ECT2, EDEM1, EEF1G, ELAC2, ELF4, ELL, ELMO1, ELOVL6, ENKUR, ENO1, ENTPD6, EPB41L3, EPHB3, EPHB6, ERGIC3, ERI1, ESYT1, ETV3, EVL, EXOC3L4, EXOC4, EXOG, EXOSC3, EXT1, EXT2, F2RL2, F7, FABP5, FAM107B, FAM110B, FAM120B, FAM124B, FAM168B, FAM193B, FAM20B, FAM221A, FAM81B, FANCM, FARP1, FARS2, FBLIM1, FBXO21, FBXO38, FERMT1, FGF1, FGF14, FGFR1, FGFR2, FGG, FHIT, FHOD3, FLNA, FLNB, FOXI1, FOXN3, FOXO3, FREM1, FRMD6, FSCB, FZD7, G6PC3, GABRB3, GADL1, GALNT14, GAP43, GBA3, GBX2, GGH, GGT7, GHITM, GIGYF1, GIGYF2, GINS1, GIPC2, GLRX, GLRX3, GLRX5, GLTP, GLUL, GMDS, GNA12, GNAO1, GON4L, GOT1L1, GPD1L, GPR107, GRIN2B, GRK6, GRM3, GSN, GSTO1, GSTT4, GTF2E2, GTF2H2, GTSE1, GYPA, GYPC, H1-3, H3-3B, HDDC2, HERC1, HERC2, HHIP, HIP1, HIPK2, HMCN1, HNRNPM, HOXC4, HOXD11, HRH1, HS3ST1, HS6ST3, HSD17B14, HSD17B4, HTR6, HTRA1, IFI35, IFT54, IGF2BP1, IGFBPL1, IGSF11, IL12A, IL13RA1, IL20RA, INO80D, INPP4A, INSC, INTS14, INTS7, INTS8, IQCK, ISOC1, ITGAV, ITGB1BP2, JAKMIP2, JCAD, KAT7, KCNIP3, KCNMA1, KCTD3, KIF11, KIZ, KLB, KLF10, KLF6, KLF7, KLHDC8A, KLHL12, KLHL7, KMT2E, KRTAP11-1, LAMA4, LAT, LCP1, LDLRAD3, LDOC1, LEO1, LGR5, LHX5, LIG3, LIG4, LIMK2, LIMS2, LPCAT3, LPP, LRFN2, LRIT3, LRP12, LRRC1, LRRC30, LRRC8D, LRRC8E, LRRFIP1, LSR, LY86, LYN, LYSMD4, MAB21L1, MACF1, MACROD2, MAML2, MAN1A1, MAP10, MAP3K9, MAPK10, MAPKAP1, MATN2, MBNL1, MC4R, MCPH1, MDGA1, MDH2, MECR, MED10, MEIS1, MEIS2, METTL16, MFAP5, MGAT5, MIB1, MIMS1, MLC1, MLXIP, MMEL1, MMP16, MOB3C, MOGAT2, MON1B, MPRIP, MPZL1, MRO, MRPL24, MRPL53, MRPS26, MRTFB, MSI2, MSRA, MTFR2, MTMR2, MYC, MYF5, MYH8, MYO10, MYO1B, NAA35, NAA38, NAT1, NAT10, NBN, NDN, NDST2, NDST4, NDUFA10, NDUFAF4, NECAB3, NECAP1, NEDD9, NEFM, NELFA, NEUROD1, NF1, NFIA, NFIB, NFKB1, NHSL1, NKAPL, NLGN1, NLN, NNT, NOP14, NOX3, NR1H2, NR5A2, NRM, NRP2, NSMCE4A, NTMT1, NTRK3, NUAK1, NUDCD3, NUDT4, NUDT6, NUP160, NUP210, NUP214, NUP50, NUS1, NXPH1, OAT, OBI1, OGT, OLFM1, OLFML3, OPRM1, OR4X1, OTUD5, PABPN1, PACS1, PAFAH1B2, PAMR1, PAQR8, PARD6A, PARN, PAX9, PBX1, PCDH8, PCGF5, PCK2, PDCD7, PDE11A, PDE6A, PDGFRA, PDPN, PDRG1, PDX1, PEA15, PER2, PERP, PEX11G, PFKFB2, PGM1, PGRMC1, PHF12, PI16, PIGK, PIGN, PIK3R1, PIK3R4, PIP, PITPNB, PITX2, PKDCC, PKM, PLEKHA6, PLEKHB1, PLEKHF1, PLXNA2, PMP2, PNPLA4, POC5, POFUT1, POLE2, POLR2I, POLR2K, POLR2M, POLR3A, POP1, POP4, POU6F2, PPFIA1, PPID, PPIF, PPIP5K2, PPM1H, PPP1R1A, PPP2R5E, PREP, PRKCB, PRKCE, PRKCH, PRKDC, PRMT3, PRMT9, PROC, PRODH, PROK2, PRPF18, PRPSAP1, PSAT1, PSEN2, PSKH1, PSMC1, PSMD13, PSTPIP1, PTGR3, PTPN3, PTPRG, PUM1, RAB33B, RABGAP1, RAC1, RAD52, RADIL, RAMAC, RANBP10, RAP1GAP, RAPGEF3, RAPGEF4, RASGRP1, RASIP1, RASSF3, RB1, RBM46, RBM5, RBMXL2, RBP3, RCAN1, RCC1L, RCE1, RDH13, REG4, REN, RFX2, RFX4, RGS3, RGS9, RHOBTB1, RILPL1, RNASEH2B, RNF121, RNF216, RNF32, RNF6, ROR2, RPL13, RPL15, RPL7L1, RPS15A, RPS27L, RPS3A, RPS6KA5, RPS6KC1, RRAGC, RRP12, RSAD2, RTKN2, RUNX1T1, S100PBP, SAFB2, SALL2, SALL4, SATB1, SCD, SCN8A, SDR42E1, SEC14L1, SELL, SELP, SEMA3D, SEMA6A, SERGEF, SERPINB8, SERPINE3, SF1, SF3A1, SF3B1, SGCD, SGO1, SH3BGRL2, SH3GL2, SHCBP1, SHQ1, SIPA1L2, SIRPB1, SKP2, SLBP, SLC16A7, SLC22A15, SLC22A23, SLC23A2, SLC25A44, SLC25A5, SLC2A2, SLC35G1, SLC5A11, SLC7A5, SLF2, SLIT2, SLIT3, SMAD7, SMOC2, SMYD3, SNAP47, SNCA, SND1, SNRPA1, SNRPB2, SNRPG, SNUPN, SNW1, SNX29, SORCS3, SOX17, SPACA7, SPART, SPATA2, SPSB4, SRP19, SRSF5, SRSF6, SSBP3, ST3GAL5, ST8SIA3, STARD13, STAU2, STEAP1, STK10, STK24, STOX1, STT3B, STXBP1, STXBP2, SUDS3, SUMO3, SYN3, SYNRG, TAFA5, TBC1D14, TBC1D4, TBC1D5, TBX5, TCP11L2, TCTN1, TECTB, TENM1, TEX2, TEX261, TEX35, TFPI2, TG, TGFB1I1, TGFBR2, THAP4, THBD, THBS1, THNSL2, THOC7, TLE3, TMCC1, TMCC3, TMEM100, TMEM161B, TMEM163, TMEM168, TMEM174, TMEM178A, TMEM185A, TMEM45B, TMEM68, TMIGD1, TMOD3, TMPO, TMSB10, TMTC1, TNP2, TNR, TNS1, TOB1, TOE1, TOP1, TP53INP1, TRAPPC9, TRIM17, TRIM27, TRIP12, TSC22D3, TSPAN12, TSPAN15, TSR1, TTC1, TTC29, TTI2, TUFM, TYRP1, UACA, UBAC2, UBE2D1, UBE2L6, UBE3C, UBR2, UBR4, UPP1, URB1, UST, UTP25, UTP6, UTRN, VAMP2, VAMP8, VPS41, VPS53, WDR1, WNT5A, XKR7, XPA, XPNPEP1, XPR1, XRCC2, YARS2, YEATS2, YIPF7, YWHAG, ZBED5, ZCCHC14, ZCCHC17, ZDHHC1, ZDHHC14, ZDHHC17, ZDHHC5, ZFP36L1, ZNF154, ZNF165, ZNF184, ZNF200, ZNF205, ZNF22, ZNF263, ZNF274, ZNF304, ZNF346, ZNF462, ZNF483, ZNF555, ZNF629, ZNF75D, ZNF771, ZPBP, ZSWIM7, ZWILCH
Column: 12864_2018_4818_MOESM1_ESM.xls-3_SOV_v_AI_TP-downstreamGene
Caption: 8**1**  Full list of differentially methylated probes and their genomic coordinates. (XLS 820 kb)

Genes (32): ACTN2, ATG7, C1GALT1, CBR3, CDYL2, CLIC5, DAGLA, DEXI, EGLN3, FARS2, FURIN, GPC6, GPR65, HIPK2, IGF1R, KCNU1, MAPK8, NOVA1, PCDH18, PSMD7, PTPN3, RBM20, SCLY, TAS1R2, TBL1X, TERT, TRMU, TUBGCP3, TWIST2, UNCX, USP20, WWOX
Column: 12864_2018_4818_MOESM1_ESM.xls-4_IVP_v_AI_ED-upstreamGene
Caption: 8**1**  Full list of differentially methylated probes and their genomic coordinates. (XLS 820 kb)

Genes (34): ARHGEF10L, ATG7, CHAF1B, CLIC5, CMC2, DAGLA, DCT, DHX38, F7, FARS2, GRAMD4, HIPK2, IGF1R, IGSF11, MIOS, MTR, NDUFA10, NONO, PALM2AKAP2, PNPLA4, PRAME, PRDM14, RBM20, SCLY, SPATA7, SPTSSA, TERT, TNP2, USP20, WDFY4, WWOX, ZFAND2A, ZNF703, ZNF774
Column: 12864_2018_4818_MOESM1_ESM.xls-4_IVP_v_AI_ED-downstreamGene
Caption: 8**1**  Full list of differentially methylated probes and their genomic coordinates. (XLS 820 kb)

Genes (256): AARS1, ABCC6, ACAD10, ACBD5, ACKR3, ACTR3, ACVRL1, ADCK1, ADGRL2, ADPGK, ADRB2, AKAP6, AKAP8, ANKRD50, ANO5, ANXA1, ANXA10, ANXA2, ARL4C, ATP8B1, AURKC, AZI2, BCAP29, BCKDHB, BPNT2, BTN1A1, BUD31, C1GALT1, CADM1, CADPS, CCDC59, CCDC70, CCR1, CCR9, CDH20, CES4A, CGA, CHL1, CHRM5, CIBAR1, CKS2, CLASP1, CLN8, CLSTN2, CNTLN, COL17A1, CRCT1, CRIM1, CRYBA4, CSMD3, CTDSPL, CTPS2, CTTN, CYB5A, CYFIP1, DCUN1D3, DDX10, DEF6, DIRAS2, DISP1, DMBX1, DNAJC21, DPP10, DPP6, DUSP4, EED, EFNA5, ELK4, ELOA, ELOVL5, EMC3, ENPEP, ENPP2, EPB42, EPHB1, ERP27, ETAA1, ETV5, F2R, FAM20B, FBRS, FEN1, FMNL2, FOXN3, GABARAPL2, GAN, GDF6, GLRX3, GNAT3, GNPTG, GRB14, GUCA1A, HAPLN1, HAS2, HEATR3, HERPUD1, HIF1AN, HPD, IFT54, IGF1R, IGSF3, IMMP2L, IMPG1, INMT, INO80C, IRX3, ITGB6, ITGB8, IZUMO3, JAG1, KALRN, KANK4, KCMF1, KCNG1, KCNK2, KCNMB2, KCNU1, KIR3DS1, KLC1, KLF4, KLHL29, LACTB, LEMD2, LIN7C, LPP, LRRFIP1, LRRN1, LSM5, LYSMD4, MAPK10, MAPRE3, MARCKS, MEF2C, MGAT5, MSC, MTARC2, MTBP, MYO10, NAA30, NAPA, NCOR1, NDUFV1, NLGN1, NLRP3, NOVA2, NRXN1, NTF3, NTRK3, NUP160, NUTF2, OBI1, OCRL, ODF1, OMG, P2RX2, PALB2, PDC, PGS1, PHF3, PIK3R4, PITPNB, PLPP3, PPARGC1A, PPP1CB, PPP2R1A, PPP6R3, PRKAR1A, PRKCA, PRKCQ, PRKD3, PRKN, PTPRE, PXK, RAB2A, RAD54B, RALGPS2, RAMAC, RGR, RHEB, RLBP1, RMDN2, RNF7, RORA, RORC, RP1, RTN4, RUBCN, RUBCNL, RUNX1, SACK1D, SALL4, SATB1, SCG3, SCP2D1, SGCD, SIPA1L2, SLC23A2, SLC25A1, SLC25A27, SLC30A6, SLC33A1, SLC38A2, SLC39A11, SLC8A1, SLIT3, SMG9, SNAP91, SNRPE, SNRPN, SNW1, SPACA1, SPARC, SPATA19, SPO11, SPTLC1, SRD5A1, SS18L2, SSR1, ST8SIA2, STK3, TBC1D5, TBL1XR1, TBX18, TBX5, TERF2IP, TEX2, TFG, TGS1, THAP5, TLE3, TMEM17, TMEM200C, TMSB4X, TPST2, TRAPPC9, TRIT1, TRMT9B, TSPAN11, TUBB, UBE2E2, UBE2U, UBR5, UFL1, UNK, VPS26C, VSTM2A, WDR18, WDR7, WNT3, WNT7A, YJU2B, YPEL2, ZCCHC17, ZFP36L2, ZNF148, ZNF205
Column: 12864_2018_4818_MOESM1_ESM.xls-5_IVP_v_AI_TE-upstreamGene
Caption: 8**1**  Full list of differentially methylated probes and their genomic coordinates. (XLS 820 kb)

Genes (253): AARS1, ABLIM3, ACBD5, ACTL7B, ADAT1, ADCY7, ADGRL2, AKIRIN2, ANAPC13, ANKRD34C, ANXA10, AP3M2, ARF4, ARGLU1, ARMC1, ARRDC4, ASB1, ATOX1, AURKC, BCKDHB, BCL6, BDNF, BMP7, BNIP2, BSND, BUD13, BUD31, C1D, CADPS, CAPN7, CBLL1, CCDC93, CCR1, CDCA7L, CDH12, CDH20, CEBPD, CEP162, CES4A, CFAP43, CHL1, CHRM3, CLASP1, CNN2, CNTNAP4, COL26A1, COPS8, COX7C, CPNE2, CRBN, CRHR2, CRIM1, CRNN, CTDSPL, CYFIP1, CYP19A1, CYP1B1, DCUN1D3, DEF6, DHCR7, DHX15, DHX40, DMRTA1, DNAJC21, DPP6, DYNC2LI1, DYRK1A, ECHDC1, EGLN3, EHD2, ELMO1, ELOA, ELOVL5, ELOVL6, EMC3, ENPP2, EPHX3, ERI1, ERICH1, ESD, ETV5, F2RL1, FAAH, FADS2, FAM110B, FAM20B, FAP, FIGNL2, FMNL2, FOSL2, FOXN3, GADD45G, GAL, GALNT9, GALNTL5, GEM, GLRX3, GNAI1, GNB5, GRB10, GREM1, GRPR, GSC, GUCA1A, H1-3, H3-3B, HAUS7, HDAC11, HLX, HTR1E, IGSF3, IRAK1BP1, IRX5, JADE1, KALRN, KCNA5, KCNB2, KCNG1, KCNJ2, KCNK2, KCNV1, KLC1, KPNA6, LEMD2, LRRC30, LRRFIP1, LY86, LYPD1, LZTFL1, MAP10, MAPK10, MAPRE3, MED10, MEF2A, MEF2C, MGP, MIOS, MME, MRI1, MRPL46, MYO10, MYOM2, NCALD, NDN, NDUFV1, NEK3, NEUROD6, NF1, NLGN1, NPTN, NRM, NRXN1, NRXN3, NUCKS1, NUTF2, OBI1, OCRL, OPCML, OR4X1, OTX1, PALB2, PGM1, PGS1, PHKA2, PHKG2, PICALM, PITPNB, PKDCC, PLA2R1, PLEKHF2, POP1, PRKAB1, PRKAR1A, PRKCA, PRKCQ, PRKN, PRMT3, PSIP1, PTGS2, PXK, QPCT, RAB2A, RAMAC, RBM19, RCC1L, RDX, REN, RHOF, RIN2, RLBP1, RNF7, ROR2, RORA, RORB, RPL10L, RPS15A, RTN4, RUNX1, RUNX1T1, S1PR3, SACK1D, SARAF, SATB1, SCAF11, SDR42E1, SENP7, SGCD, SH3BP4, SHQ1, SLC23A2, SLC25A27, SLC30A6, SLC6A15, SLCO3A1, SLF2, SLIT3, SMG9, SNW1, SPRY1, SRY, SYCE1, TBL1XR1, TBXT, TDP1, TDRKH, TEX2, TGFBR2, TGS1, TIMM21, TLR5, TMEM68, TMPO, TMSB10, TNK2, TOR3A, TPM1, TPST2, TRAPPC9, TRIT1, TULP3, UACA, UBR5, UFL1, WDR7, ZCCHC17, ZFP64, ZNF148, ZNF200, ZNF24, ZNF304, ZNF677, ZNF703, ZSWIM7
Column: 12864_2018_4818_MOESM1_ESM.xls-5_IVP_v_AI_TE-downstreamGene
Caption: 8**1**  Full list of differentially methylated probes and their genomic coordinates. (XLS 820 kb)

Genes (359): AANAT, ABCA3, ABI2, ABR, ACKR3, ACP3, ADD2, ADIPOR2, AFAP1, AFAP1L2, AGA, AHDC1, AKAP8, ANKRD13A, ANO10, AP5Z1, APEH, ARHGAP10, ARHGEF2, ASB3, ASPM, ATAD1, ATG16L1, ATP1A1, ATP23, ATP8B1, ATP9B, AURKC, BLOC1S3, BMPR1B, BNIP1, BOD1L1, BRAP, BRD3, BRD9, BTC, BTF3, BTN1A1, BUB3, BUD31, CA6, CACNG1, CALB2, CARD11, CARHSP1, CAV3, CCDC141, CCK, CCNH, CCNI, CD44, CDCA7L, CDH13, CDH2, CFAP43, CHD9, CHL1, CHRM3, CHSY3, CIBAR1, CIBAR2, CLEC11A, CLIP1, CMTM6, CNOT1, COPRS, CRISPLD2, CRYBA4, CRYBB3, CSNK1G1, CTCF, CTNNA2, CTNNBL1, CTSC, CTSV, CTTN, CXXC5, CYP46A1, CYSLTR2, DCTD, DDHD1, DENND1A, DEXI, DHX35, DMRT1, DNAJC5B, DOCK9, DPP6, DPP8, DPPA3, DUSP26, DUT, DYRK1A, EAF1, EDA, EDNRA, EEFSEC, EFNA5, EFR3A, EIF1AY, EIF3A, ELMOD2, ENC1, EPB41L3, ERCC6, ESX1, EXOSC3, EXTL3, F12, F2R, FABP5, FAM120B, FARS2, FAT1, FGF10, FGF14, FGF16, FGFR2, FHOD3, FLNB, FOXN3, FRMD4A, GALNT17, GALNTL6, GDF6, GDF7, GDNF, GLRX3, GNG2, GOSR1, GPC3, GPR180, GSDMC, GSPT1, GTF2A1L, HAUS8, HIP1, HIPK3, HRH1, HSD17B14, HSPB1, HSPB8, HUS1, IFNG, IFT80, IL13RA1, IL20RA, IMPG1, INPPL1, IPO8, IRF4, ISY1, ITGB5, ITPR2, JPH3, KBTBD8, KCMF1, KCNIP4, KIF3B, KLC1, KLF4, KLF7, KLHL12, KLHL25, KNCN, LACTB2, LARGE1, LBX1, LCORL, LDB2, LETM1, LGALS3BP, LIMK2, LIMS2, LIN28A, LIPI, LNX2, LRRC1, LRRC8C, LRRC8D, LRRFIP1, MACROD2, MAP1LC3B, MAPDA, MAPK4, MBD3, MC2R, MCC, MCM3, MCM4, MECR, MED10, MED13L, MEF2C, MELK, MERTK, MGAT5, MID1, MINK1, MLANA, MRPS10, MRPS26, MYC, MYF6, MYOM2, N4BP1, NANP, NBN, NCOR1, NDNF, NECTIN1, NEDD1, NF1, NFIA, NFIB, NINJ2, NLGN1, NR5A2, NRCAM, NSA2, NTM, NUAK1, NUDT4, NUP214, NUP58, OAZ3, OR12D2, PAK5, PALM2AKAP2, PAPSS1, PCDHB11, PCYT1A, PDE11A, PDPN, PERP, PGAP1, PHF21A, PHF3, PIP4K2B, PISD, PKP2, PLEKHD1, PLN, PNPLA6, POLR3A, PPARGC1A, PPP1R7, PPP2R1A, PPP2R2B, PRDX6, PRIMPOL, PRKCE, PRKCQ, PRKD3, PRKN, PROX1, PRSS8, PSMA7, PSMD6, PTAFR, PTGIS, RAB5A, RAD51B, RALYL, RAN, RANBP10, RASL12, RBFOX1, RILPL1, RND1, RNF168, RNF186, RNF41, RPS10, RPS12, RPS24, RRAGC, SAMD12, SCGB1A1, SCPEP1, SEL1L, SGSM3, SH2B1, SHB, SLC22A17, SLC25A40, SLC35G1, SLC39A11, SLC48A1, SLC49A4, SLC4A3, SLC5A8, SLF2, SMAD2, SMAD4, SMYD3, SNRPN, SOX4, SPDL1, SPG7, SPMIP9, SPRYD4, SQSTM1, SRP19, SSBP3, STX11, SUMO3, SV2C, SYAP1, SYNE2, TBC1D19, TCF20, TCF4, TCTN1, TDP1, TERF2IP, TEX261, TGS1, THAP4, THAP8, TIMM44, TIPARP, TLE3, TM9SF3, TMC6, TMED4, TMEM220, TMEM242, TNFRSF19, TNFSF13B, TNRC6B, TOX2, TRIM2, TRIP12, TSC22D2, TSN, TUBGCP3, TYRP1, UBE2E2, UGCG, UNK, USP42, UXS1, VIPR2, VPS13D, VRK1, WDR7, WNT5A, YBEY, YEATS2, ZBTB21, ZC3H11A, ZFAND5, ZFP36L2, ZFP64, ZNF263, ZNF502, ZNF608, ZNF687
Column: 12864_2018_4818_MOESM1_ESM.xls-6_IVP_v_AI_TP-upstreamGene
Caption: 8**1**  Full list of differentially methylated probes and their genomic coordinates. (XLS 820 kb)

Genes (350): ABCA3, ABCG1, ABR, ACAA2, ACP4, ACSL1, ACTL7B, ADAMTS19, ADCY8, ADIPOR2, AFAP1, AFAP1L2, ALDH1A1, ANKRD13A, ANO10, ARHGEF2, ARHGEF28, ARL1, ASB3, ASPM, ATF7IP2, ATG16L1, ATP1A1, BCAS1, BMP4, BNIP1, BRAP, BRD3, BRD9, BTC, BTRC, BUD31, C1QTNF7, CACNA2D3, CAMSAP3, CAND1, CARD11, CBLN1, CCDC3, CCK, CCNK, CD274, CD28, CD44, CD99, CDH13, CDH2, CDK5RAP1, CDKAL1, CDKN2AIP, CETN3, CHD9, CHMP4C, CHRM3, CLDN10, CLGN, CLIP1, CMTM6, CNOT1, CNTNAP4, COL4A1, COMMD7, COPS8, CPXM2, CREB1, CRISPLD2, CROT, CRYBB2, CSNK1G1, CSNK1G3, CTDSP2, CTNNA2, CTNNBL1, CTSC, CWC25, CXCL13, DAG1, DDX23, DDX56, DDX59, DENND1A, DEUP1, DHCR7, DHX15, DKK2, DMBX1, DNAH9, DNAJC5B, DOCK8, DPP6, DPP8, DPPA3, DRC8, DUT, DYRK1A, EAF1, EEF1G, EEFSEC, EFNA5, EIF1B, EIF3A, ENO1, EPHA4, EPHX3, ERCC6, EVL, EXOSC3, EXT1, F2RL1, F2RL2, FAM107B, FAM120B, FARS2, FGF14, FGFR2, FHOD3, FLNB, FNDC3A, FOXI1, FOXN3, FUS, FZD3, GALR1, GBA3, GNG2, GOSR1, GPC3, GRK6, GSTO1, GTF2A1L, GYPC, H1-3, H3-3B, HAUS8, HIP1, HMGB2, HRH1, HS1BP3, HSD17B14, HTR6, IGFBPL1, IL12A, IL13RA1, IL20RA, IL6, INPPL1, IRAK1BP1, IRX4, ISY1, ITGB5, ITPR2, KCNIP3, KCNJ2, KIAA1143, KLC1, KLHL12, LDB2, LIMK2, LIN28A, LMCD1, LRRC1, LRRC8C, LRRC8D, LRRFIP1, LYN, MAGEE2, MBD3, MCC, MCPH1, MECR, MGAT5, MINK1, MIP, MPDZ, MRO, MRPS26, MSC, MSI2, MTG2, MTIF3, MYC, MYF5, NBN, NDN, NDNF, NEDD1, NELFA, NF1, NFIA, NINJ2, NLGN1, NME8, NNT, NOP14, NSA2, NTRK3, NUDT4, NUP214, NUP58, NUS1, OAZ3, OLFM1, OPRM1, PABPN1, PACSIN1, PALM2AKAP2, PAQR8, PARD6A, PCDH7, PCDHB11, PCYT1A, PDCD7, PDE11A, PDIA5, PDLIM5, PDPN, PERP, PFKFB3, PHF21A, PITPNB, PJA1, PLEKHA3, PLEKHF2, PLXNA2, PMP2, POLI, POLR2I, POLR3A, POP4, PPIF, PPP2R2B, PRKCE, PRKN, PRMT9, PROC, PRPSAP1, PSEN2, PSMC1, PTAFR, PURA, QPCT, RAB4A, RANBP10, RAPGEF3, RILPL1, RNF168, RNF41, RNLS, ROBO1, RPL13, RPL15, RPS6KC1, RRAGC, RRP12, RRP7A, RUNX1T1, SEC14L1, SF3B1, SGCG, SGO1, SGSM3, SHQ1, SLC14A2, SLC25A26, SLC35G1, SLC7A5, SLF2, SLIT2, SMAD7, SNAP25, SNRPB2, SNRPE, SNX29, SPATA2, SQSTM1, SRP19, SRSF5, SSBP3, SSR3, ST8SIA3, SUDS3, SUMO3, SYAP1, SYCE1, SYNE2, TAFA5, TBL1X, TBX5, TCF21, TCP11L2, TCTN1, TEX261, THAP4, THNSL2, THOC7, TIMCC, TIMM44, TIMP2, TMEM114, TMEM161B, TMEM174, TMEM200C, TMEM45B, TMSB10, TMTC1, TNP2, TNRC6B, TOP1, TRIM2, TRIM27, TRIM29, TRIML1, TRIP12, TSC22D2, TSC22D3, TSPAN33, TTC29, TUBGCP3, TUBGCP4, TUFM, TXNL1, TYRP1, UACA, UBAC2, UBR2, UNC5D, USP42, UTRN, UXS1, VAMP2, VIPR2, VPS13D, WASF2, WDR70, YARS2, YEATS2, YWHAG, YWHAH, ZCCHC14, ZCCHC7, ZDHHC14, ZFP36L1, ZFP36L2, ZNF154, ZNF304, ZNF484, ZNF677, ZNF687, ZNF75A, ZSWIM7
Column: 12864_2018_4818_MOESM1_ESM.xls-6_IVP_v_AI_TP-downstreamGene
Caption: 8**1**  Full list of differentially methylated probes and their genomic coordinates. (XLS 820 kb)

Paper: PMC5987443 (part 2 of 2)
